Paper: PMC13771026 (part 2 of 2)
Source: Rummagene, which extracts columns of genes from supplementary tables. Genes are given as human symbols even where the study used another organism, and not in the table's order.

Column: 41467_2026_78341_MOESM3_ESM.xlsx-RI-GeneName
Genes (2420): AAAS, AACS, AAMP, AARS1, AASS, AATF, ABCA2, ABCA7, ABCB6, ABCB8, ABCC10, ABCC3, ABCC5, ABCC9, ABCD4, ABCF3, ABHD11, ABHD14A-ACY1, ABHD14B, ABHD16A, ABHD17A, ABHD4, ABL2, ABTB1, ACAA1, ACAD10, ACAD11, ACAD8, ACAD9, ACADM, ACADVL, ACBD4, ACCS, ACD, ACO2, ACP2, ACP6, ACSL3, ACSL4, ACTB, ACTG1, ACTN1, ACTN2, ACTR10, ACTR1B, ACTR3, ACY1, ADA, ADAM17, ADAM32, ADAM9, ADAR, ADARB1, ADAT1, ADCK5, ADCY6, ADD1, ADGRB2, ADGRE5, ADM, ADSL, AEBP1, AFTPH, AGER, AGPS, AHCY, AHI1, AIFM1, AIMP1, AK2, AKAP8L, AKAP9, AKNA, AKR1B1, AKT1, AKT2, ALAD, ALDH3A2, ALG1, ALG5, ALG9, ALKBH6, ALPK1, ALS2, ALS2CL, AMBRA1, AMD1, AMDHD2, AMPD2, AMT, AMZ2, ANAPC4, ANAPC5, ANK3, ANKHD1-EIF4EBP3, ANKRD11, ANKRD13B, ANKRD13D, ANKRD28, ANKRD36B, ANKRD52, ANKRD54, ANKS3, ANKZF1, ANO7, ANTXR1, ANXA2, ANXA4, ANXA5, ANXA6, AP1G1, AP1G2, AP2M1, AP3D1, AP4M1, AP5Z1, APBA3, APBB1, APBB3, APEH, APEX1, APOL3, APTX, AQP3, AQR, ARAP1, ARAP3, AREL1, ARF1, ARF5, ARFGEF2, ARFRP1, ARGLU1, ARHGAP21, ARHGAP23, ARHGAP26, ARHGAP27, ARHGAP32, ARHGAP4, ARHGAP9, ARHGDIA, ARHGEF1, ARHGEF39, ARHGEF4, ARHGEF40, ARID1A, ARID5A, ARL16, ARL6IP4, ARL8A, ARMC10, ARMC9, ARPC3, ARRDC1, ASAH1, ASB13, ASCC2, ASGR1, ASIC3, ASL, ASPM, ASPSCR1, ASTE1, ASXL1, ATAD3A, ATAD3B, ATAT1, ATF4, ATF6, ATG13, ATG16L1, ATG16L2, ATG3, ATG4B, ATG4D, ATG9A, ATL1, ATOSB, ATP13A1, ATP13A2, ATP13A3, ATP1A3, ATP1B1, ATP5F1D, ATP5MC1, ATP5PO, ATP6AP1, ATP6AP2, ATP6V0B, ATP7B, ATPAF2, ATR, ATRIP, ATXN2L, AUP1, AXIN1, B2M, B4GALNT1, B4GALNT3, B4GALNT4, B4GALT3, BACE1, BAG6, BAIAP3, BAP1, BAX, BAZ2A, BBS1, BBS2, BCAM, BCKDHA, BCKDK, BCL2L11, BCL3, BCLAF1, BCO2, BCS1L, BDH2, BECN1, BEND7, BEST1, BET1L, BHLHE40, BICD2, BID, BIRC2, BIRC5, BLTP1, BLTP2, BLVRB, BMAL1, BMI1, BPHL, BRAF, BRAT1, BRD2, BRD9, BRF1, BRIP1, BRMS1, BRPF1, BSCL2, BSDC1, BSG, BTBD19, BTBD3, BTF3, BTN3A1, BTN3A2, BTN3A3, BUD23, C14orf93, C19orf47, C1D, C1QTNF12, C1R, C1orf159, C1orf174, C1orf35, C21orf58, C2CD2L, C6orf136, C8orf58, C9orf72, CACNA2D2, CACNB3, CACTIN, CAD, CALCOCO1, CALM3, CALR, CAMK1, CAMKK1, CANT1, CANX, CAPN1, CAPN10, CAPN2, CAPRIN2, CAPZB, CARD19, CARD8, CARM1, CARS1, CARS2, CASC3, CASKIN2, CASP1, CASP2, CASP4, CAST, CATSPER2, CBARP, CC2D1A, CC2D1B, CC2D2A, CCAR2, CCDC125, CCDC14, CCDC150, CCDC157, CCDC159, CCDC180, CCDC24, CCDC28B, CCDC57, CCDC78, CCDC82, CCDC88A, CCDC88B, CCDC90B, CCDC9B, CCHCR1, CCN1, CCNB2, CCNDBP1, CCNG1, CCNK, CCNL2, CCPG1, CCS, CCT6B, CCT8, CD151, CD164, CD274, CD276, CD36, CD46, CD55, CD82, CD9, CDC23, CDC37, CDC40, CDC42SE1, CDCA2, CDCA3, CDCA5, CDCA7, CDHR1, CDIPT, CDK10, CDK11A, CDK16, CDK18, CDK2, CDK20, CDK4, CDK5RAP2, CDK5RAP3, CDON, CEACAM19, CELSR1, CELSR2, CELSR3, CENATAC, CENPI, CENPT, CENPV, CENPX, CEP104, CEP120, CEP131, CEP164, CEP170, CEP192, CEP290, CEP95, CERS2, CERS4, CERT1, CETN2, CFAP119, CFAP20, CFAP298, CFAP410, CFB, CHCHD5, CHCHD7, CHD1L, CHD2, CHD4, CHD6, CHD8, CHD9, CHID1, CHKB, CHMP1A, CHMP2A, CHMP2B, CHRNB1, CHTF18, CHTOP, CIAO1, CIRBP, CIT, CIZ1, CKAP2L, CLCC1, CLCN2, CLCN3, CLCN4, CLCN7, CLEC16A, CLEC2D, CLIP4, CLK1, CLK2, CLK3, CLK4, CLMN, CLN3, CLPP, CLPTM1L, CLTCL1, CLU, CLUH, CNBP, CNNM3, CNOT3, CNPPD1, CNST, CNTRL, CNTROB, COASY, COCH, COG2, COG4, COL1A1, COL4A1, COL6A3, COL7A1, COL9A2, COMMD3, COMMD4, COMMD7, COMT, COMTD1, COP1, COPA, COPB2, COPG1, COPS3, COPS5, COPS6, COQ10A, COQ6, COQ8A, COQ8B, COX4I1, COX7C, CPLANE1, CPNE1, CPSF1, CPSF7, CPT1B, CPT1C, CRACR2B, CRAT, CREB3, CREB3L4, CREBZF, CRELD1, CRIP2, CROCC, CRTC2, CSDE1, CSF1, CSK, CSNK1D, CSNK1G2, CSNK2A1, CSRP1, CSTPP1, CTC1, CTDNEP1, CTNNB1, CTNND1, CTPS1, CTSA, CTSC, CTSD, CTSF, CTSH, CTSK, CTSL, CTSV, CTSZ, CTU2, CUEDC1, CUL2, CUL4B, CUL7, CUL9, CUTA, CWC15, CWC25, CWC27, CXCL2, CXXC1, CYB5A, CYB5D1, CYB5R1, CYB5R3, CYB5R5, CYBA, CYP1A1, CYP4V2, CYP51A1, CYTH2, DALRD3, DAP3, DAPK1, DARS2, DBN1, DBNL, DCAF11, DCAF13, DCAF15, DCAF7, DCTN1, DCTN2, DCUN1D4, DCXR, DDAH2, DDB1, DDIT3, DDR1, DDX1, DDX11, DDX17, DDX19A, DDX20, DDX21, DDX23, DDX24, DDX27, DDX39A, DDX39B, DDX3X, DDX3Y, DDX41, DDX46, DDX47, DDX5, DDX51, DDX52, DDX55, DECR2, DEDD, DEF8, DENND2B, DENND4B, DENND4C, DENND5A, DENND6B, DERL2, DERL3, DET1, DGAT1, DGCR8, DGKA, DGKZ, DHPS, DHRS1, DHRS12, DHRS2, DHX37, DHX38, DHX57, DHX9, DIMT1, DISP1, DKC1, DLG1, DLG3, DLG4, DMAP1, DMD, DMPK, DMTN, DNAH11, DNAH5, DNAJA3, DNAJB11, DNAJB2, DNAJC10, DNAJC11, DNAJC19, DNAJC2, DNAJC4, DNAJC7, DNASE1, DNHD1, DNM1, DNMT1, DOCK6, DOCK9, DPAGT1, DPF1, DPH1, DPH7, DPM1, DPM2, DPP3, DPP7, DPP9, DPY19L3, DRAP1, DRG2, DSN1, DTX3, DUS1L, DUS3L, DUS4L-BCAP29, DUSP22, DVL1, DVL2, DVL3, DXO, DYNC1H1, DYNC1LI1, DYNC2H1, DYNLL1, DYRK1B, DZIP3, E2F4, E4F1, ECHDC2, ECI2, ECM1, ECSIT, EDC4, EDEM3, EED, EEF1A1, EEF1D, EEF2KMT, EEIG1, EFCAB14, EFEMP2, EFTUD2, EGFL8, EGLN2, EHMT1, EHMT2, EIF1, EIF2A, EIF2B4, EIF2B5, EIF3B, EIF3D, EIF3E, EIF3F, EIF3G, EIF3I, EIF3M, EIF4A1, EIF4A2, EIF4G1, EIF4G2, EIF4G3, EIF5, EIF5A, EIF6, ELAC2, ELMO2, ELMOD3, ELOA, ELOB, ELOVL1, ELP1, ELP5, EMC1, EMD, EME1, EME2, EML2, EML3, ENDOV, ENO2, ENOSF1, EOGT, EPB41L2, EPC1, EPHB2, EPHB6, EPN2, EPS8, EPS8L1, EPS8L2, ERBB2, ERBB3, ERCC2, ERCC3, ERCC5, ERCC6L2, ERCC8, ERLEC1, ERLIN1, ESPL1, ESYT1, ESYT3, ETFA, ETHE1, ETV4, EWSR1, EXOC3, EXOC7, EXOSC10, EXOSC2, EXOSC8, EXOSC9, EZH2, F11R, FAAH, FADS3, FAF2, FAH, FAHD2A, FAHD2B, FAM111A, FAM131B, FAM133B, FAM162A, FAM219B, FAM234B, FAM241B, FAM3A, FAM50A, FAM76B, FAN1, FANCA, FANCG, FANCI, FARSA, FASTK, FASTKD4, FBF1, FBL, FBN1, FBRSL1, FBXL6, FBXO11, FBXO7, FBXO8, FBXO9, FCHSD1, FCSK, FDX2, FGFR1, FHIP2B, FIBP, FIG4, FKBP15, FKBP2, FKRP, FLAD1, FLII, FLNA, FLNB, FLOT1, FMNL1, FMR1, FN1, FOXP3, FOXRED1, FRMD5, FSCN2, FTH1, FTSJ1, FTSJ3, FUS, FXR1, FXYD5, FZR1, G3BP1, G3BP2, G6PC3, GABARAPL1, GADD45B, GAK, GALE, GALK1, GALT, GAPDH, GARRE1, GARS1, GBA1, GBF1, GBGT1, GBP1, GCA, GCC2, GCDH, GDI1, GDI2, GDPD3, GET4, GFUS, GGA2, GGA3, GGCX, GGH, GGT1, GHITM, GIGYF1, GINS4, GIT1, GLA, GLG1, GLUD1, GLYR1, GMFG, GMIP, GMPPA, GMPPB, GMPR2, GNAS, GNB2, GNB3, GNL3, GNPTG, GOLGA2, GOLGA3, GOLGA8A, GOLGA8B, GON4L, GORAB, GORASP1, GOSR2, GPAA1, GPAT4, GPATCH2L, GPATCH4, GPC1, GPD2, GPS1, GPS2, GRHL1, GRINA, GRK2, GRN, GRSF1, GSAP, GSDMB, GSDMD, GSS, GSTK1, GSTP1, GSTZ1, GTF2F1, GTF2H2, GTF2H2C, GTF2H4, GTF3C1, GTF3C2, GTPBP2, GTPBP3, GTPBP4, GUK1, H2AZ1, H3-3B, HACL2, HADH, HADHA, HAGHL, HARS1, HARS2, HAT1, HAUS5, HAUS7, HAX1, HCFC1R1, HDAC1, HDAC10, HDAC2, HDAC3, HDAC6, HDAC7, HDAC9, HDGF, HDLBP, HEATR3, HECTD1, HECTD3, HELLS, HEXA, HEXD, HEY1, HFE, HGS, HID1, HINT1, HIP1R, HIRIP3, HK1, HLA-A, HLA-C, HLA-F, HMBS, HMG20B, HMGA1, HMGN1, HMGN2, HMGXB3, HNRNPA1, HNRNPA2B1, HNRNPA3, HNRNPC, HNRNPH1, HNRNPH3, HNRNPL, HNRNPLL, HNRNPM, HNRNPU, HNRNPUL1, HOOK2, HPS4, HRAS, HSBP1, HSD17B10, HSD17B4, HSDL1, HSF1, HSF4, HSP90B1, HSPA5, HSPA9, HSPD1, HSPE1, HSPG2, HSPH1, HTRA2, HTT, HYOU1, HYPK, IARS1, IBTK, IDE, IDH3A, IDH3B, IDI1, IFFO1, IFITM3, IFRD2, IFT122, IFT140, IFT172, IFT22, IFT27, IFT43, IFT80, IFT88, IGF2R, IKBKB, IKBKG, IL11RA, IL12A, IL17RC, IL32, ILF2, ILF3, ILK, ILKAP, IMP4, IMPDH1, IMPDH2, INF2, ING4, INO80E, INPP5J, INPPL1, INTS11, INTS15, INTS3, INTS6, INTS6L, INTS8, INVS, IPO4, IQCC, IQCE, IQCK, IQGAP3, IRAK1, IRF3, IRF7, IRF9, ISCU, ITFG2, ITGA2B, ITGA3, ITGA5, ITGA7, ITGB1, ITGB1BP1, ITIH4, ITPRID2, ITSN1, ITSN2, IZUMO4, JAG1, JAK1, JMJD7-PLA2G4B, JMJD8, JRK, JTB, KANK1, KAT6B, KATNB1, KAZN, KCNAB2, KCNAB3, KCNMA1, KCNN4, KCP, KDM1A, KDM2B, KDM3A, KDM3B, KDM5B, KDM5C, KDM5D, KDM6A, KHDC4, KIAA1217, KIDINS220, KIF22, KIF2A, KIF5A, KIZ, KLC2, KLF6, KLHDC2, KLHDC4, KLHL21, KMT2A, KMT2B, KMT2C, KMT2D, KPNA2, KPNB1, KRI1, KRIT1, KRT18, KRT8, KRT80, KRTCAP2, KTN1, L3MBTL1, L3MBTL2, LAMB1, LAMB2, LAMP1, LAMTOR5, LARGE2, LARP1, LARP7, LARS1, LAS1L, LAT, LCOR, LDLRAP1, LEMD2, LEMD3, LFNG, LGALS9, LIG3, LIMD2, LIME1, LIMS2, LIN37, LLGL1, LMF2, LMLN, LMNA, LOC102724594, LONP1, LPCAT4, LRCH4, LRP1, LRP8, LRPPRC, LRRC41, LRRC46, LRSAM1, LSM7, LSR, LSS, LTA4H, LTBR, LUC7L, LYPLA2, LYRM9, LZTFL1, LZTR1, LZTS3, MACF1, MAD2L2, MAEA, MAF1, MAGEA11, MAGED1, MAGED4, MAGED4B, MAGOHB, MAMDC4, MAN1B1, MAN2A2, MAN2B1, MAN2C1, MAP1LC3A, MAP2K1, MAP2K2, MAP2K7, MAP3K1, MAP3K12, MAP3K14, MAP3K6, MAP3K7, MAP4K2, MAP7D1, MAPK12, MAPK7, MAPK8IP3, MAPKBP1, MARCHF6, MARF1, MARK2, MARS1, MAT2A, MATR3, MAU2, MBD1, MBD6, MCCC2, MCM3AP, MCM7, MCOLN1, MCRIP1, MCRS1, MDK, MDP1, MECR, MED1, MED12, MED13L, MED15, MED17, MED23, MED25, MED8, MEGF6, MEI1, MEN1, METTL17, METTL22, METTL23, METTL25B, METTL3, METTL4, MFAP2, MFF, MFN2, MFSD12, MFSD2A, MGAT4B, MIB2, MICAL1, MICALL2, MICU2, MIER1, MIF4GD, MIIP, MINK1, MITD1, MITF, MKKS, MKNK2, MKRN1, MKS1, MLF2, MLST8, MLX, MLXIP, MMAB, MMS19, MMS22L, MNMIP1, MOB2, MOCS2, MOGS, MOK, MORF4L1, MOSPD3, MOV10, MPDU1, MPDZ, MPHOSPH8, MPP2, MPPE1, MPV17, MRNIP, MROH1, MROH6, MRPL2, MRPL20, MRPL28, MRPL4, MRPL52, MRPL55, MRPS18A, MRPS22, MRPS24, MRRF, MSH5, MSL1, MSL3, MST1, MSTO1, MT1E, MT2A, MTA1, MTA2, MTCH1, MTF2, MTG1, MTHFD1, MTHFD2, MTM1, MTMR11, MTMR2, MTO1, MTX1, MUS81, MUTYH, MVD, MX1, MXD3, MYBBP1A, MYD88, MYH10, MYH9, MYL3, MYL6, MYL6B, MYLK, MYO18A, MYO5A, MYO7B, MYO9B, MYRF, MYSM1, N4BP2L2, NAA10, NAA25, NAA40, NABP2, NACA, NADSYN1, NAGK, NAGPA, NAMPT, NAPA, NAPEPLD, NAPRT, NARF, NARS1, NAT9, NAXE, NBEAL2, NBPF14, NBPF26, NBPF9, NCAPD2, NCAPD3, NCAPG2, NCAPH2, NCK1, NCKIPSD, NCLN, NCOR2, NDEL1, NDRG2, NDUFA10, NDUFA11, NDUFA5, NDUFAF7, NDUFB10, NDUFB11, NDUFS2, NDUFS3, NDUFS7, NDUFV1, NECAB3, NECAP1, NECAP2, NEDD1, NEDD4L, NEK1, NEK8, NEK9, NELFCD, NELFE, NEMF, NEURL4, NF1, NF2, NFATC4, NFE2L1, NFKB2, NFKBIA, NFKBID, NFKBIZ, NGDN, NGLY1, NICN1, NID2, NIF3L1, NIP7, NISCH, NIT1, NIT2, NKIRAS2, NKTR, NLK, NLRC5, NME3, NME4, NMRAL1, NMT1, NNT, NOL11, NOL8, NONO, NOP16, NOP2, NOP53, NOP56, NOSIP, NOTCH1, NOTCH2NLA, NPC1, NPEPL1, NPEPPS, NPFF, NPHP1, NPHP3, NPHP4, NPIPA1, NPIPB4, NPM1, NPM2, NPR2, NPRL2, NR1H2, NR1H3, NR2C1, NR2C2, NR3C1, NRBP2, NRP2, NSD1, NSMAF, NSMCE1, NSMF, NSUN5, NT5C, NT5C2, NT5C3B, NT5DC2, NUBP2, NUCB1, NUCLEOLIN, NUDCD1, NUDT17, NUDT22, NUDT5, NUDT8, NUMA1, NUP160, NUP54, NUP62, NUP85, NUP88, NXF1, OAZ1, OCEL1, ODAD1, OFD1, OGFOD2, OGG1, OGT, ORC2, ORMDL1, OS9, OSBPL2, OSBPL7, OSGEP, OSGEPL1, OST4, OTUB1, OTUD5, OXA1L, OXSM, P2RX4, P2RX6, P2RX7, P3H1, P3H3, P4HA2, P4HB, P4HTM, PA2G4, PABPC1, PABPC4, PACS2, PADI1, PAF1, PAN2, PAQR6, PARN, PARP1, PARP9, PAWR, PAX6, PAXX, PBXIP1, PCBP2, PCBP4, PCCB, PCK2, PCNX2, PCSK4, PCSK7, PCYT1A, PCYT2, PDCD2L, PDCD6, PDE4DIP, PDGFC, PDHB, PDIA3, PDPR, PDXDC1, PDZD11, PDZD7, PEAR1, PELP1, PER1, PER3, PEX1, PFAS, PFDN5, PFKL, PFKM, PGAP1, PGAP2, PGAP3, PGGHG, PHAF1, PHB1, PHB2, PHC1, PHF1, PHF12, PHF19, PHF21A, PHF6, PHF7, PHF8, PHGDH, PHIP, PHKG2, PHLDB1, PHPT1, PI4KA, PIAS3, PICK1, PIDD1, PIEZO1, PIGA, PIGH, PIGO, PIGQ, PIGS, PIGT, PIGV, PIH1D1, PIK3C2B, PILRB, PIN1, PINK1, PIP4K2C, PIP4P1, PIP5KL1, PISD, PITPNM1, PITRM1, PKD1, PKD1L2, PKD2, PKN1, PLA2G4B, PLAGL1, PLAT, PLCB2, PLCB4, PLCD4, PLCE1, PLD2, PLD3, PLEKHA1, PLEKHA7, PLEKHG3, PLEKHG4, PLEKHH2, PLEKHJ1, PLEKHM2, PLEKHN1, PLK2, PLK3, PLOD3, PLPBP, PLPP5, PLSCR1, PLSCR3, PLXDC1, PLXNB1, PLXNB2, PLXNB3, PML, PMM1, PMM2, PMPCA, PNISR, PNKD, PNKP, PNP, PNPLA2, PNPLA6, PNPLA7, PNPO, PNPT1, PODXL, POGZ, POLD1, POLE3, POLG, POLL, POLM, POLR1A, POLR1C, POLR2G, POLR2I, POLR2J3, POLR3C, POLR3GL, POMGNT1, POMT1, POMT2, POMZP3, POP5, POR, PORCN, POU5F1, PPIA, PPIB, PPIE, PPIG, PPIL2, PPM1F, PPM1M, PPME1, PPOX, PPP1CA, PPP1R12C, PPP1R16A, PPP1R35, PPP1R8, PPP2R1B, PPP2R2D, PPP2R3B, PPP2R5D, PPP4C, PPP5C, PPT1, PQBP1, PRC1, PRCP, PRDM5, PREB, PREX1, PRIM1, PRKAG1, PRKAG2, PRKAR1A, PRKCSH, PRKD2, PRKRA, PRMT2, PRMT5, PROSER3, PRP4K, PRPF31, PRPF38B, PRPF39, PRPF40B, PRR11, PRR14, PRR29, PRR5, PRRC2A, PSEN2, PSMA1, PSMA2, PSMA4, PSMB10, PSMB4, PSMB8, PSMB9, PSMC2, PSMC3IP, PSMC4, PSMC5, PSMD11, PSMD12, PSMD13, PSMD2, PSMD4, PSMD8, PSME1, PSME2, PSRC1, PTBP1, PTBP2, PTCD3, PTCH1, PTGES2, PTGR2, PTK7, PTMA, PTPN18, PTPN21, PTPRF, PTPRM, PTPRN, PTPRS, PTTG1, PWWP3A, PXDN, PXN, PYCR1, PYCR2, QARS1, QRICH1, QSER1, QTRT1, R3HCC1, RAB15, RAB18, RAB24, RAB26, RAB34, RAB3GAP1, RAB3GAP2, RAB3IP, RAB4B, RAB7A, RABEPK, RABGGTA, RABGGTB, RABL6, RACK1, RAD17, RAD23A, RAD51D, RAD52, RAD54L2, RAD9A, RAF1, RALGAPA1, RALGDS, RAN, RANBP1, RANBP3, RANGRF, RAPGEF3, RARS2, RASGRP2, RASSF4, RASSF7, RAVER1, RBBP7, RBCK1, RBL2, RBM25, RBM3, RBM33, RBM39, RBM41, RBM45, RBM5, RBM6, RBM8A, RBMX, RBPJ, RC3H2, RCHY1, REC8, RELA, RELB, RELL2, RELN, RELT, RENBP, REPS1, RETREG1, RETREG2, REV1, REX1BD, RFC5, RFNG, RGL2, RGL3, RGP1, RGS12, RGS2, RGS4, RHBDF1, RHBDF2, RHOA, RHOC, RHOT2, RHPN1, RIN1, RIN3, RIOK1, RIOK3, RIPOR1, RLIG1, RMC1, RMND1, RMND5B, RMP64, RNASEH2A, RNASEH2B, RNASEH2C, RNASEK, RND3, RNF10, RNF123, RNF126, RNF167, RNF19A, RNF207, RNF213, RNF214, RNF215, RNF220, RNF25, RNF40, RNF44, RNH1, RNPC3, RNPEPL1, ROBO3, ROMO1, RP9, RPAIN, RPAP1, RPGR, RPL10, RPL10A, RPL11, RPL13, RPL13A, RPL14, RPL17, RPL18, RPL18A, RPL19, RPL23, RPL27, RPL28, RPL3, RPL30, RPL31, RPL37A, RPL38, RPL4, RPL6, RPL7A, RPL8, RPL9, RPLP0, RPLP1, RPP21, RPP30, RPRD1A, RPS10, RPS11, RPS13, RPS15, RPS15A, RPS16, RPS17, RPS18, RPS2, RPS20, RPS23, RPS26, RPS27, RPS27A, RPS27L, RPS28, RPS3, RPS4X, RPS6KB1, RPS6KB2, RPS6KL1, RPS7, RPS9, RPSA, RRAS, RREB1, RRM2, RRP12, RSKR, RSL24D1, RSRC2, RSRP1, RTF2, RTTN, RUSC1, RUVBL2, RWDD2B, RXYLT1, SAFB, SAMD4A, SAMD9L, SAMHD1, SAP30BP, SART1, SASS6, SAT2, SBF1, SBNO2, SCAMP2, SCARB1, SCARB2, SCARF1, SCFD1, SCHIP1, SCLY, SCNN1D, SCRIB, SCRN2, SCYL1, SDC3, SDR39U1, SEC13, SEC14L1, SEC14L2, SEC24C, SEC31B, SELENOM, SELENOS, SEMA3B, SEMA4B, SEPTIN4, SEPTIN5, SEPTIN7, SERAC1, SETD4, SETD5, SETD6, SETMAR, SF1, SF3A2, SF3B1, SFI1, SFT2D1, SGCE, SGK1, SGSM2, SGSM3, SGTA, SH3BP2, SH3TC1, SH3TC2, SHFL, SHISA5, SHKBP1, SHMT2, SIDT2, SIGMAR1, SIMC1, SIPA1, SIPA1L1, SIRT2, SIRT5, SIRT6, SIRT7, SKIC2, SKIC3, SKP2, SLAIN2, SLC10A3, SLC12A4, SLC15A3, SLC16A3, SLC20A1, SLC22A5, SLC25A1, SLC25A11, SLC25A3, SLC25A37, SLC25A39, SLC25A45, SLC26A6, SLC29A1, SLC2A1, SLC2A11, SLC2A4RG, SLC2A6, SLC33A1, SLC33A2, SLC35A5, SLC35B1, SLC35H1, SLC37A4, SLC38A7, SLC38A9, SLC39A10, SLC39A9, SLC3A2, SLC41A3, SLC44A1, SLC44A2, SLC48A1, SLC4A11, SLC4A2, SLC52A2, SLC5A6, SLC66A1, SLC75A1, SLC9A5, SLC9A6, SLFN13, SLU7, SMAD4, SMARCA1, SMARCB1, SMARCC2, SMARCD3, SMARCE1, SMC3, SMC4, SMCHD1, SMIM15, SMIM7, SMPD4, SMTN, SMYD2, SNAP23, SNAPC4, SNRNP25, SNRNP48, SNRPA1, SNRPB, SNRPE, SNX14, SNX16, SNX17, SNX21, SNX27, SNX9, SOD2, SORBS3, SPAG4, SPAG5, SPAG7, SPAG8, SPATA20, SPATA7, SPECC1L, SPEF1, SPEF2, SPEG, SPG11, SPG7, SPHK1, SPIN3, SPOCD1, SPRYD3, SPSB3, SPTAN1, SPTLC1, SRA1, SREBF1, SREK1, SRP14, SRP54, SRRM1, SRRM2, SRSF1, SRSF2, SRSF4, SRSF5, SRSF7, SSB, SSBP3, SSBP4, SSC5D, SSH3, SSR2, SSR4, SSRP1, SSX2IP, ST3GAL1, STAG2, STAMBP, STAR, STARD3, STARD3NL, STARD5, STARD9, STAT2, STAT3, STAT5B, STAT6, STIL, STING1, STK11, STK40, STMN1, STOML2, STRADA, STRIP1, STRN4, STUB1, STX10, STX16, STX18, STX4, STXBP2, SUGP2, SUN1, SUN2, SUOX, SUPT7L, SYMPK, SYNE1, SYNE2, SYTL3, SYVN1, SZT2, TAB3, TACO1, TAF1, TAF11, TAF15, TAF1C, TAF1D, TAF2, TAF6, TAF8, TAF9, TAF9B, TAFAZZIN, TAMM41, TANC1, TAPBPL, TARDBP, TATDN1, TBC1D10A, TBC1D20, TBC1D25, TBCA, TBCD, TBCE, TBK1, TBL3, TCEA2, TCEAL4, TCF25, TCF3, TCF4, TCIRG1, TCOF1, TCTN1, TCTN3, TDG, TDRKH, TECR, TEDC2, TEPSIN, TERF2, TFAP2A, TFAP4, TFG, TFPI, TFR2, TGFB1I1, TGFBI, THADA, THAP7, THBS1, THOC1, THOC6, THOP1, THRAP3, TIAL1, TIE1, TIMCC, TIMELESS, TIMM10B, TIMM17B, TIMM21, TINAGL1, TINF2, TJAP1, TJP2, TK2, TKFC, TLE2, TLK2, TLN2, TM4SF1, TM7SF2, TMC6, TMED9, TMEM106A, TMEM107, TMEM116, TMEM120A, TMEM126B, TMEM132A, TMEM138, TMEM141, TMEM147, TMEM150A, TMEM161A, TMEM161B, TMEM175, TMEM184A, TMEM191B, TMEM191C, TMEM205, TMEM208, TMEM218, TMEM222, TMEM234, TMEM25, TMEM259, TMEM33, TMEM41B, TMEM52, TMEM59L, TMEM67, TMEM79, TMEM80, TMEM8B, TMEM94, TMEM98, TMSB4X, TMTC4, TMUB2, TMX2, TNFAIP2, TNFRSF10B, TNFRSF25, TNFSF13, TNRC6A, TNS1, TNS2, TNS3, TNXB, TONSL, TOP1, TOP3B, TOPBP1, TOX4, TP53, TPCN1, TPM1, TPM2, TPM3, TPM4, TPP1, TPP2, TPR, TPT1, TRA2A, TRABD, TRAF4, TRAPPC2L, TRAPPC4, TRAPPC6B, TRIM16, TRIM2, TRIM27, TRIM28, TRIM33, TRIM41, TRIM6, TRIM66, TRIP10, TRIP6, TRMT1, TRMT13, TRMT2B, TRMT6, TRNAU1AP, TRO, TRPC4, TRPM4, TRPM7, TRPT1, TSC1, TSC2, TSEN2, TSEN54, TSFM, TSLIG2, TSLIG3C, TSNAXIP1, TSPAN17, TSPAN31, TSPAN4, TSPYL2, TTC14, TTC19, TTC21B, TTC23, TTC3, TTC31, TTC5, TTC8, TTLL3, TUBA1A, TUBA1B, TUBB2B, TUBB6, TUBG1, TUBGCP2, TUBGCP4, TUBGCP6, TWF2, TXNIP, TXNRD2, U2AF1, U2AF1L4, UAP1L1, UBA5, UBA52, UBAP2, UBC, UBE2D3, UBE2Q1, UBE2T, UBE2V1, UBE3A, UBL5, UBQLN1, UBR1, UBXN1, UBXN11, UBXN4, UBXN6, UCHL1, UCK1, UCKL1, UFD1, UGP2, UHMK1, ULK2, ULK3, UNC119, UNC45A, UNC93B1, UPF1, UQCRC1, UROD, USF2, USP11, USP14, USP15, USP16, USP21, USP34, USP39, USP42, USP5, VAMP1, VARS1, VARS2, VASH2, VAT1, VCF2, VCP, VDAC2, VILL, VIM, VLDLR, VMA12, VPS13B, VPS13D, VPS16, VPS26C, VPS28, VPS37A, VPS51, VPS52, VPS53, VRK1, WAC, WBP1, WDR11, WDR12, WDR13, WDR19, WDR24, WDR45, WDR46, WDR54, WDR55, WDR6, WDR62, WDR70, WDR73, WDR74, WDR83, WDR90, WDR91, WDTC1, WHR1, WHRN, WRAP53, WWP2, XAB2, XBP1, XPNPEP1, XPO1, XPOT, XRCC1, YARS1, YBX3, YDJC, YIF1A, YIF1B, YIPF3, YJU2B, YKT6, YWHAB, ZBED11, ZBTB17, ZC3H11A, ZC3H14, ZC3H18, ZCCHC18, ZCCHC8, ZCRB1, ZDHHC11B, ZDHHC12, ZDHHC13, ZDHHC23, ZDHHC4, ZDHHC5, ZDHHC6, ZFAND1, ZFAND2B, ZFC3H1, ZFP62, ZFP69B, ZFPL1, ZFYVE19, ZFYVE26, ZGPAT, ZKSCAN1, ZMIZ2, ZMYM2, ZMYM5, ZNF10, ZNF12, ZNF160, ZNF226, ZNF232, ZNF248, ZNF266, ZNF276, ZNF3, ZNF311, ZNF317, ZNF34, ZNF383, ZNF419, ZNF438, ZNF446, ZNF517, ZNF532, ZNF593, ZNF598, ZNF600, ZNF653, ZNF655, ZNF662, ZNF692, ZNF7, ZNF76, ZNF789, ZNG1A, ZSWIM7, ZSWIM8, ZWINT, ZYX, ZZZ3
